Source: Rummagene, which extracts columns of genes from supplementary tables. Genes are given as human symbols even where the study used another organism, and not in the table's order.

Genes (26): ANKRD52, CDK2, COQ10A, CS, DGKA, DNAJC14, ERBB3, ESYT1, IKZF4, MMP19, MYL6, MYL6B, NABP2, ORMDL2, PA2G4, PMEL, PYM1, RAB5B, RNF41, RPL41, RPS26, SARNP, SLC39A5, SMARCC2, SUOX, ZC3H10
Column: fgene-09-00549.nxml--Gene_name
Caption: her parents, confirming the presence of a wider de novo heterozygous microdeletion on chromosome **1**  List of genes deleted in the described patient, with results of Taqman assay and already associated inherited diseasesSARNPDNAJC14ORMDL2MMP19PYM1DGKAPMELCDK2RAB5BSUOXIKZF4RPS26ERBB3PA2G4RPL41ZC3H10ESYT1MYL6BMYL6SMARCC2RNF41NABP2SLC39A5ANKRD52COQ10ACS

Paper: PMC6262175
